Gene lists read by software from the paper's tables and supplementary files (Rummagene). Names were converted to human gene symbols, whatever the organism studied; row order is not kept.

Genes (1463): A2M, AAR2, ABAT, ABCA4, ABCA7, ABCB1, ABCB8, ABCC8, ABCE1, ABCG1, ABHD14B, ABHD17C, ABHD3, ABHD4, ABL1, ABR, ACE, ACER2, ACHE, ACOT11, ACSL3, ACTA2, ACTL6B, ACTN1, ACTN2, ACTR3B, ACVR2A, ACYP1, ADAMTS15, ADAMTS3, ADAMTS9, ADARB1, ADCY8, ADGRB2, ADGRE5, ADGRG1, ADIPOR1, ADORA1, ADORA2A, ADPGK, ADRA1A, ADRA1B, ADRA1D, ADRA2A, ADRA2B, ADRA2C, AFF3, AFF4, AGAP2, AGO1, AGT, AHNAK, AIFM3, AK5, AK7, AKAP12, AKAP5, AKT1, ALDH1A1, ALDH1A2, ALDH5A1, ALG12, ALG14, ALMS1, AMIGO2, AMPD2, AMZ1, ANK1, ANKIB1, ANKRD10, ANKRD12, ANKRD33B, ANKRD44, ANO1, ANXA1, ANXA11, ANXA7, AOX1, AP1S2, AP3S1, APOC1, APOD, APOLD1, AQP1, AQP9, ARAF, ARAP2, ARC, ARF1, ARF3, ARHGAP21, ARHGAP24, ARHGAP26, ARHGEF28, ARK2C, ARL4D, ARMC3, ARNT2, ARPC2, ARPP21, ARRDC2, ARSA, ARX, ASCC1, ASCC3, ASIC1, ASPHD2, ASS1, ASTN2, ATG4D, ATG9A, ATOSB, ATP11A, ATP13A1, ATP2B3, ATP2B4, ATP6V0E2, ATXN2L, BAIAP2, BCAS1, BCAS3, BCL11A, BCL11B, BCL2L11, BCL2L2, BHLHE22, BIN3, BLCAP, BMI1, BMP3, BMP7, BOK, BRD1, BRD4, BRINP3, BSN, C1D, C1QL3, C1QTNF5, C2CD2L, C2CD4C, CABLES1, CABP1, CABP7, CACNA1B, CACNA1D, CACNA1E, CACNA1G, CACNA1H, CACNA2D1, CACNB1, CACNB2, CACNG3, CACNG8, CALB2, CALN1, CAMK1D, CAMK1G, CAMK2A, CAMK2G, CAMK4, CAMKK1, CAMKK2, CAMKV, CANT1, CAP1, CAPN1, CAPSL, CARTPT, CASKIN2, CASQ2, CAST, CBFA2T3, CBLN1, CBLN2, CCDC184, CCDC33, CCDC40, CCDC82, CCKBR, CCN1, CCN2, CCND2, CCSAP, CD164L2, CD24, CD63, CD9, CDC42BPA, CDC42EP1, CDC42SE1, CDH19, CDH6, CDH7, CDH9, CDK17, CDKL1, CDKL2, CDKN1A, CDKN1B, CDR2, CELF3, CELF5, CELSR2, CES5A, CFAP161, CGNL1, CHAT, CHD6, CHML, CHN1, CHPT1, CHRM1, CHRM2, CHRM4, CHRNA2, CHRNA3, CHRNA4, CHRNA7, CHRNB2, CHRNB3, CHST12, CHST15, CHST5, CIDEA, CILK1, CILP2, CIT, CLASRP, CLCN1, CLCN2, CLDN1, CLDN11, CLDN2, CLEC11A, CLIC5, CLIC6, CLMN, CLPTM1L, CNIH3, CNKSR2, CNKSR3, CNNM2, CNP, CNR1, CNTN5, COBL, COCH, COL15A1, COL1A1, COL23A1, COL3A1, COL4A4, COL5A1, COL6A2, COLEC12, COQ8A, CORO2A, CPEB4, CPLX1, CPLX2, CPNE1, CPNE2, CPNE4, CPNE5, CPNE6, CPNE8, CPNE9, CPT1A, CREG1, CREM, CRHBP, CRHR1, CRIP2, CROCC, CRTAC1, CRY1, CRYAB, CRYM, CSGALNACT1, CSMD1, CSMD2, CSRP1, CST6, CSTF1, CSTF2, CTC1, CTIF, CTNNA1, CTNNBIP1, CTNND1, CTPS1, CTXN1, CTXN3, CUX2, CXXC5, CYFIP1, CYP11B1, CYP26B1, CYRIA, CYTH3, DAAM1, DACT2, DBN1, DBNDD1, DCAF5, DCLK3, DCX, DDAH1, DDN, DDX25, DDX39B, DES, DFFA, DGAT2, DGKB, DGKG, DHRS3, DHX40, DHX57, DIAPH1, DIO3, DKK3, DLC1, DLG1, DLG2, DLGAP1, DLGAP2, DLGAP3, DLK1, DLX1, DLX5, DMTF1, DNAH1, DNAI3, DNAI7, DNAJC12, DNAJC21, DNAJC3, DNAJC5, DNALI1, DNM1, DOC2A, DOC2B, DPF1, DPY19L1, DPYSL2, DPYSL3, DPYSL5, DRC12, DRD1, DSCAML1, DSEL, DYNLRB2, DYNLT5, ECHDC1, EDA, EDEM1, EDRF1, EFNB2, EFNB3, EGR1, EGR2, EGR3, EGR4, ELK4, ELMO1, ELMOD1, ELMOD2, EMC1, EML1, EMX2, ENAH, ENKUR, ENPP2, ENPP4, ENTREP3, EPB41L1, EPHA5, EPHX4, EPN3, EPS8L2, ERBB4, ERC2, ERCC2, ERF, ERGIC2, ERI2, ERMN, ERRFI1, ETS2, EVI2A, EXD2, EXOC6, EXT1, F13A1, F5, F8, FA2H, FAAH, FADS6, FAM151A, FAM163A, FAM163B, FAM181B, FAM184B, FAM20B, FAM222A, FAM53B, FAM76A, FAM81A, FASTKD4, FAT4, FBN2, FBXL16, FBXO41, FCGRT, FCHO1, FCHO2, FEM1C, FEZF2, FGD1, FGF1, FHOD3, FIBCD1, FIBIN, FIG4, FILIP1, FIZ1, FLII, FLNA, FLRT3, FMOD, FN1, FNBP1, FNDC7, FNIP1, FOLR1, FOSL2, FOXB1, FOXG1, FOXJ1, FOXO1, FOXP1, FOXP2, FRA10AC1, FRAS1, FXYD6, FXYD7, FZD1, FZD10, GAA, GABRA2, GABRA4, GABRA5, GABRB3, GABRD, GABRG2, GAD1, GAD2, GAL3ST1, GAL3ST3, GALNT16, GAS7, GASK1B, GBE1, GBX2, GCN1, GDA, GDF11, GEMIN5, GFOD1, GFRA1, GFRA2, GHR, GINS3, GJB1, GJB2, GJC2, GLDC, GLI3, GNAL, GNB2, GNB4, GNG7, GNG8, GOLGA7B, GOLGB1, GOLM2, GOPC, GORAB, GPBP1L1, GPC4, GPLD1, GPM6A, GPR101, GPR108, GPR150, GPR151, GPR153, GPR155, GPR158, GPR162, GPR176, GPR18, GPR22, GPR26, GPR39, GPR4, GPR45, GPR6, GPR63, GPR88, GPX3, GRAMD1B, GREM2, GRIA1, GRIA2, GRIA3, GRID2IP, GRIFIN, GRIK2, GRIK5, GRIN2B, GRIN2D, GRM1, GRM2, GRM4, GRM5, GRSF1, GSN, GSTM5, GSTT1, GTF2I, GTPBP6, GXYLT1, HAP1, HAPLN1, HAPLN2, HARS2, HCFC1, HCN1, HCN4, HEBP1, HECTD2, HERC3, HES5, HGF, HHIP, HIBCH, HIPK4, HIRA, HIVEP1, HMG20B, HMGCR, HMGCS1, HMGCS2, HMMR, HOMER1, HOPX, HPCA, HPCAL1, HPCAL4, HR, HRK, HSF4, HSPA1B, HSPA4L, HSPB8, HTATSF1, HTR1A, HTR1E, HTR7, ICAM5, IDUA, IFIT2, IFIT3, IGF2, IGF2R, IGFBP2, IGFBP4, IGSF21, IL16, IL1RAP, IL6R, IL6ST, IMPA2, INHBB, INKA2, INPP4B, INPP5A, INPP5J, INSYN2A, INTS14, INTS5, IQSEC2, IQUB, IRAG1, IRX1, IRX2, ISLR, ITGA4, ITGA7, ITGA8, ITGBL1, ITIH3, ITPKA, ITPR1, ITPRIPL1, JPH1, JPH4, JUN, JUNB, JUP, KANK1, KBTBD2, KCNB1, KCNC2, KCND2, KCNE2, KCNF1, KCNG1, KCNG2, KCNG4, KCNH1, KCNH2, KCNIP1, KCNIP2, KCNIP3, KCNIP4, KCNJ10, KCNJ12, KCNJ13, KCNJ16, KCNJ4, KCNK3, KCNQ5, KCNT1, KCNV1, KCTD4, KCTD8, KDM4A, KEAP1, KIF1C, KIT, KITLG, KL, KLF10, KLF16, KLF7, KLHL1, KLHL22, KLHL23, KLK6, KMT5B, KRT2, KRT71, KRT8, L3MBTL2, LAMB2, LAMC2, LAMP5, LARGE1, LAS1L, LCA5, LCAT, LCP1, LDLRAP1, LEF1, LENG8, LETM2, LGI1, LGMN, LGR5, LHX2, LHX6, LHX9, LIG4, LIMA1, LIMD2, LINGO3, LIX1L, LMF2, LMNB2, LMO4, LMO7, LPAR1, LPIN3, LPL, LRATD2, LRFN1, LRP10, LRRC4, LRRC49, LRRC4C, LRRC55, LRRC61, LRRC8B, LRRK2, LRRN1, LRTM2, LTBP2, LTK, LY6E, LY6H, LYPD6B, LZTS1, LZTS2, MACF1, MAG, MAN1C1, MAP1A, MAP2, MAP2K1, MAP2K6, MAP3K3, MAP4K3, MAPK1, MAPK3, MAPKBP1, MARCHF1, MARK1, MARK2, MAS1, MAST3, MATCAP1, MAVS, MB21D2, MBD1, MBOAT7, MBP, MCAM, MCFD2, MDK, ME3, MED15, MEGF8, MEIS2, MEMO1, METTL13, MFAP3L, MFRP, MFSD11, MFSD2A, MFSD6, MGARP, MGLL, MICAL2, MIMS2, MINAR1, MINDY3, MINK1, MKNK2, MLF1, MLNR, MMP17, MN1, MNS1, MOB2, MOBP, MOG, MOK, MOV10, MPDZ, MPP2, MPP3, MPPED1, MRAS, MRPL1, MST1R, MSX1, MTFP1, MTIF3, MTMR10, MTMR2, MTUS1, MX2, MYBPC1, MYH11, MYH14, MYLK, MYO16, MYO5B, MYO7A, MYO9B, MYORG, MZF1, NAB2, NAPEPLD, NAV3, NCAPD3, NCDN, NCOA6, NCOR1, NDRG1, NDST4, NDUFA13, NDUFAF6, NDUFS2, NECAB1, NECAB3, NECTIN1, NECTIN3, NEDD4L, NEFH, NEGR1, NEK6, NEK7, NETO1, NEURL1, NEUROD2, NEUROD6, NEXMIF, NEXN, NFIB, NFYB, NGEF, NHLH2, NHSL3, NKD1, NKIRAS1, NLGN2, NLK, NMBR, NOCT, NOL4, NOP16, NOS1, NOS1AP, NPAS2, NPAS4, NPR2, NPTN, NPTX1, NPTXR, NPY, NPY1R, NPY2R, NR1I4, NR2E1, NR2F2, NR3C2, NR4A1, NR4A3, NRBP2, NREP, NRG1, NRGN, NRXN3, NSUN2, NT5DC2, NTNG1, NTNG2, NTRK3, NUDT4, NUMBL, NUP205, NUP54, NUPR1, OAF, OCLN, OGN, OGT, OLFM1, OLFM3, OPALIN, OPHN1, OPN3, OPRM1, ORMDL2, OSBP2, OSBPL2, OSBPL5, OSBPL9, OTOF, OTUD7B, OTX2, OXT, PACSIN3, PADI2, PAK5, PAK6, PALM, PALM2AKAP2, PALMD, PAM, PANX2, PAQR6, PAQR8, PARD3, PARM1, PATJ, PBXIP1, PCDH11X, PCDH19, PCDH20, PCDH7, PCDH8, PCDHAC2, PCDHGA11, PCDHGC5, PCP4, PCSK2, PDCL3, PDE1A, PDE2A, PDE8A, PDE9A, PDK3, PDP1, PDS5B, PDYN, PDZD4, PDZRN4, PELI1, PENK, PEX5, PGBD5, PHACTR1, PHACTR2, PHF3, PHKA2, PHLDA1, PHYHD1, PHYHIP, PIANP, PIBF1, PIGM, PIK3CD, PIP5K1C, PITPNM1, PITPNM2, PITRM1, PKIG, PKN1, PKNOX2, PLA2G4B, PLA2G6, PLA2G7, PLAAT1, PLAGL1, PLCB1, PLCB4, PLCD4, PLCG1, PLCXD3, PLD1, PLEKHA5, PLEKHB1, PLEKHD1, PLEKHG1, PLEKHG5, PLEKHH1, PLEKHH2, PLIN2, PLK2, PLK5, PLP1, PLPPR2, PLPPR4, PLS1, PLS3, PLVAP, PLXNA2, PLXNA3, PLXNB3, PLXND1, PMP22, PNCK, PNMA3, PNMA8A, PNOC, POGZ, POLR2K, POMC, PORCN, PPFIBP1, PPFIBP2, PPIL4, PPL, PPM1J, PPME1, PPP1R12B, PPP1R13B, PPP1R14A, PPP1R16B, PPP3CA, PPRC1, PRICKLE2, PRKCA, PRKCD, PRKCE, PRKCH, PRKCQ, PRKD3, PRKG2, PRLR, PRMT1, PRMT5, PROX1, PRPH, PRR7, PRRT1, PRRT2, PRSS12, PRSS23, PSD, PSMC1, PTER, PTGDS, PTGER3, PTGS2, PTK2B, PTPN12, PTPN14, PTPN4, PTPN5, PTPRE, PTPRK, PTPRO, PTPRT, PXDN, PYGL, QDPR, QRICH1, QSOX2, R3HDM1, RAB1B, RAB26, RAB3B, RAB3D, RAB3IP, RAB40B, RAMP3, RAP1GAP, RAP1GDS1, RAPGEF5, RASAL1, RASD1, RASGRF2, RASGRP3, RASL11B, RASSF3, RBBP8, RBM12, RBM3, RBM47, RBP4, RCAN2, RCBTB1, RCSD1, RET, RETREG1, REXO2, REXO4, RFLNB, RFT1, RFX1, RFX3, RFX7, RGS10, RGS12, RGS14, RGS16, RGS3, RGS8, RGS9, RHBDL3, RHPN1, RIMS3, RIN1, RIPOR2, RLBP1, RNF112, RNF123, RNF152, RNF182, ROBO2, ROCK1, ROCK2, RPGRIP1L, RPRM, RPRML, RPS10, RPS11, RPS6KA2, RPS6KA5, RREB1, RSPO2, RSRC1, RTN4RL2, RXFP1, RXRG, RYR2, S100A13, S1PR5, SALL2, SAMD4B, SAXO4, SBF2, SCAP, SCML4, SCN1A, SCN1B, SCN3B, SCN5A, SCN7A, SCRT1, SCUBE1, SCYL2, SEC11C, SEC14L1, SEC14L2, SEC24D, SEMA3A, SEMA4F, SEMA4G, SEMA6D, SEMA7A, SEPTIN1, SEPTIN3, SEPTIN4, SEPTIN5, SEPTIN6, SERTM1, SETD5, SEZ6, SF3A3, SGPP2, SGSM2, SH2D3C, SH3BGRL2, SH3BP1, SH3GL3, SH3PXD2A, SH3RF1, SHANK1, SHC2, SHC3, SHISA7, SIDT2, SIM1, SIPA1L1, SIPA1L2, SIRAL1, SIRPA, SIRT2, SLAIN2, SLC12A2, SLC12A4, SLC13A3, SLC13A4, SLC16A11, SLC16A14, SLC16A7, SLC17A6, SLC17A7, SLC20A2, SLC22A3, SLC22A6, SLC22A8, SLC24A4, SLC25A28, SLC29A1, SLC2A12, SLC30A3, SLC32A1, SLC35H1, SLC36A1, SLC37A4, SLC39A12, SLC40A1, SLC41A3, SLC44A1, SLC4A2, SLC4A5, SLC5A11, SLC5A7, SLC60A1, SLC6A11, SLC6A13, SLC6A17, SLC6A20, SLC6A5, SLC6A9, SLC7A10, SLC7A14, SLC8A1, SLC8A2, SLC9A2, SLC9A4, SLC9A5, SLIT1, SLIT3, SLITRK1, SLITRK2, SLITRK4, SLITRK5, SLITRK6, SMAD3, SMAP2, SMARCA1, SMC2, SMG6, SMIM13, SMPD3, SMPD4, SMYD2, SNAP25, SNCA, SNCG, SNED1, SNPH, SNX11, SOCS6, SORBS2, SORBS3, SORCS1, SOSTDC1, SP9, SPA17, SPAG9, SPAST, SPATA18, SPATA2, SPATA2L, SPATA6, SPEG, SPHKAP, SPICE1, SPNS2, SPOCK2, SPPL2B, SPRY2, SPTB, SPTBN2, SPTBN4, SPTSSB, SRC, SREK1, SRGAP1, SRSF1, SSBP4, SST, SSTR1, SSTR3, SSTR4, ST3GAL5, ST6GAL2, ST8SIA3, ST8SIA5, STAMBPL1, STARD4, STC1, STEAP2, STK39, STOX2, STRADA, STX1A, STXBP4, SULT1A1, SUPT20H, SV2B, SV2C, SVOP, SWAP70, SYDE2, SYN3, SYNCRIP, SYNDIG1L, SYNE3, SYNGAP1, SYNJ2, SYNM, SYNPO, SYNPO2, SYT15, SYT17, SYT2, SYT5, SYT6, SYT9, TAC1, TAC3, TAF1C, TAFA4, TAGLN, TAMALIN, TAOK2, TARS1, TARS2, TBC1D14, TBC1D24, TBR1, TCF4, TCF7L2, TCN2, TCTN1, TDRKH, TDRP, TEKT1, TENT2, TEPSIN, TF, TFE3, THAP4, THBS2, THNSL2, THPO, THRA, THRB, TIAM1, TJP1, TLE1, TLE2, TLE4, TM2D2, TM9SF1, TMCC3, TMEFF1, TMEM117, TMEM132A, TMEM132D, TMEM132E, TMEM158, TMEM163, TMEM178A, TMEM179, TMEM181, TMEM200A, TMEM231, TMEM248, TMEM25, TMEM278, TMEM35A, TMEM41A, TMEM51, TMEM72, TMEM87B, TMEM98, TMTC2, TMTC4, TNFRSF11B, TNIK, TNNT2, TNPO3, TNRC6B, TOB1, TOX, TOX2, TOX3, TPBG, TPD52, TPD52L1, TPM1, TPMT, TRAF2, TRAM1, TRANK1, TRAPPC8, TRERF1, TRHR, TRIM11, TRIM54, TRIM59, TRIM65, TRIM66, TRIM9, TRPC3, TRPC4, TRPC5, TRPM3, TRPV4, TSC22D3, TSPAN9, TTBK1, TTC17, TTC22, TTC7A, TTR, TUBB4B, TUT4, TYMS, TYRO3, UBLCP1, UBP1, UBXN2A, UBXN6, UCKL1, UGCG, UGT8, UHRF1, UNC13C, UNC45A, UNC5A, UNC5D, UROD, USP16, USP33, USP4, USP5, USP53, UST, UTP20, VAMP3, VANGL1, VARS2, VASH2, VAV2, VAV3, VIP, VIPR1, VIPR2, VPS13A, VWA3A, VWC2L, WASF1, WDR6, WDR7, WFDC1, WFDC2, WFS1, WIPF2, WLS, WNK4, WNT10B, WNT3, WNT7B, WNT9B, WSB1, WSCD2, XYLT2, YBX2, ZBTB16, ZBTB18, ZBTB4, ZBTB43, ZC3H7B, ZDHHC1, ZDHHC22, ZDHHC23, ZDHHC8, ZEB2, ZFAND2A, ZFHX4, ZIC1, ZIC2, ZIC3, ZIC4, ZIC5, ZMAT4, ZMYND10, ZMYND8, ZNF160, ZNF292, ZNF423, ZNF638, ZNF689, ZNF74, ZNF775, ZPR1, ZYX, ZZZ3
Column: 12864_2019_5649_MOESM3_ESM.xlsx-Sheet1-Unnamed_8

Genes (11): CACNA1A, CALM1, DGUOK, DLG4, GNAI1, GRIN1, GRIN2A, GRIP1, KALRN, SHANK3, YWHAZ
Column: 12864_2019_Article_5649.nxml--Common_terms

Genes (154): ABCF1, ABCF2, ABR, ACTR8, ADAMTS3, ADIPOR1, AGT, ANP32A, ANXA3, APOC1, APOLD1, ARAP2, ATG4B, ATP2B3, ATP2B4, ATP5MC2, ATP6V0E2, ATPAF1, BRINP3, CACNA1G, CAMSAP3, CCK, CCN1, CCNL2, CD99L2, CHAMP1, CHRM4, CNOT8, CNR1, CPEB1, CSTF2, CTC1, CUX2, CYTH3, DBN1, DCHS1, DDX42, DIAPH1, DLG3, DPF2, DPY19L3, EDRF1, EIF4EBP3, EPB41L3, EPN1, FLNB, FMNL1, FOSL2, GCC2, GPR155, GRIN2D, GXYLT1, HECTD2, IGF2R, INTS14, JADE1, KCNG1, KCNMA1, KIF16B, KLF15, KLHL36, KLHL4, L3MBTL2, LCP1, LNPEP, LRP10, LRRC42, LRRC61, LZTS2, MAFG, MARCHF2, MBD1, MCFD2, MED12, MGAT1, MINK1, MKNK2, MLC1, MXRA8, MYH14, NAGA, NCAPD3, NCKAP5L, NCOA5, NOLC1, NR4A2, NSUN2, PAM, PANK4, PAXIP1, PDAP1, PGAM5, PGAP2, PIGQ, PLEKHA5, PNPLA6, POGK, PPFIA1, PPP1R14B, PPP1R18, PRKACB, PRPF18, PTER, PTPN12, PTPN4, QTMAN, RAB23, RBFOX1, RCAN1, REV3L, RPL37, RPS6KA2, SCAP, SCN1A, SCRIB, SEMA3C, SEMA3F, SGMS1, SKIC8, SLC39A10, SLC6A9, SPAG9, SPATS2L, SREK1, STAR, STK38, SUOX, TAF2, TBC1D14, TCN2, TCP11L2, TDRKH, TGS1, THOC5, TMCC3, TNRC6B, TOB1, TPCN1, TRAF2, TRAM1, TRAPPC8, TRPM3, TSPAN9, TTBK1, UBA2, USP25, WSB1, ZBTB14, ZC3H7B, ZKSCAN8, ZMYM6, ZNF467, ZNF775, ZYX
Column: 12864_2019_5649_MOESM2_ESM.xlsx-ACB_Ketamine_treated-SYMBOL
Caption: gene information, False Detection Rate [FDR] values, and fold change included as Additional file **2**  Detailed gene lists. Excel spreadsheet with worksheets showing all differentially expressed genes found in each sample and within the false detection rate cut-off used. (XLSX 591 kb)

Genes (172): ABAT, ABCB1, ABCF2, ACP2, ACSL3, ADAMTS1, ADORA1, AGAP1, AGTPBP1, AIFM2, AIFM3, ALG12, ALS2, APOLD1, ARHGAP27, ARHGAP35, ASAH2, ATF3, ATF6B, ATG4B, ATP11A, ATP6V0E2, ATP8B2, ATXN2L, BCAR3, BICRA, BIN1, BIN3, BIRC2, BLVRA, BRD1, BTG2, CACNA1G, CACNA2D1, CAMKK1, CARMIL1, CCN1, CCNL2, CD99L2, CDIP1, CHAMP1, CLCC1, CSTF2T, CTTNBP2, CUL9, CYB561D1, CYP26B1, DBN1, DDX51, DIAPH1, DIP2C, DNAJC18, DNAJC5, DPM2, DPY19L3, DUSP1, EDRF1, EEF1B2, EPN1, FAM53B, FGFR3, FLNA, FLNB, FNTB, FOXP2, GALNT16, GHDC, GOLGB1, GPR45, GSN, GXYLT1, HAP1, HAPLN4, HBEGF, HSD17B11, HSPA12B, HSPA1B, HYAL2, IARS1, IER2, IFIT2, IFIT3, JUP, KCNG1, KCNJ14, KIF16B, KIF21B, KLF2, KLF4, KLHL22, L3MBTL2, LATS2, LEPROT, LHFPL4, LRRC8D, LZTS2, MBOAT7, MCFD2, MED12, MED14, MED24, MFSD6, MPND, MRTO4, MSH3, NAV2, NCOA6, NEDD4, NFATC3, NHSL3, NOP53, NSUN2, PAK5, PAX6, PCDHA11, PCDHGA3, PENK, PEX5, PGAM5, PLEKHM2, PNPLA6, POLQ, PPP1R9A, PRKACB, PRMT1, PRPF18, PRPF3, PRRT1, PRRT3, PTPN12, RALGDS, RARA, RCSD1, REV1, RPS11, RSL24D1, SCAP, SCN1A, SCRIB, SEC24A, SEPTIN3, SIK1, SLC39A10, SLC43A2, SMAP2, SMIM13, SNX13, SPEG, SRCIN1, SREK1, SSTR1, STAR, SUPT20H, SYNJ1, TBC1D5, TENT4A, TFRC, TMEM127, TNFRSF11B, TNS3, TOM1, TPCN1, USP10, UTP20, VAMP4, VARS1, VIRMA, VPS13D, ZBTB14, ZC3H7B, ZFAND2A, ZNF532
Column: 12864_2019_5649_MOESM2_ESM.xlsx-ACB_R1_treated-SYMBOL

Genes (333): AAAS, ABAT, ABCF2, ACP2, ACSL4, ADCY3, ADCY5, ADCY6, ADD2, ADIPOR1, ADORA2A, AEBP1, AFF4, AIFM2, AKAP17A, AKT1, ALDH1A2, ALK, ANKRD33B, APOLD1, ARAP2, ARF1, ASAH2, ASIC1, ATF3, ATF6B, ATG4C, ATP11A, ATP2B3, ATP2B4, ATPAF1, ATXN1, B3GNT2, B4GALT1, BAP1, BCOR, BLVRA, BNIP2, BRD1, BRINP3, CABLES1, CACNA1G, CACNB2, CACNB3, CAMKK1, CAMKV, CBLN2, CBX3, CCN1, CD99L2, CDC50A, CDK12, CEP120, CEP63, CEP70, CFAP36, CGGBP1, CHD8, CHPF, CLN3, CLTC, COL11A1, COL3A1, COLEC12, COPS7B, CRMP1, CRY1, CSNK1A1, CSTF2, CTDP1, CUL9, CYTH3, DCAF6, DCX, DDR1, DDX20, DFFA, DIAPH1, DLGAP3, DLK1, DNAJB4, DNAJC18, DNM1L, DPY19L3, DRD1, DVL2, ECSIT, EDRF1, EED, EGLN2, EHBP1, EIF4EBP3, ELAVL2, ENPP4, ETV1, EVI5, F8, FAM131B, FAM163B, FAM181B, FBXO46, FEZF2, FGFR3, FIG4, FKBP8, FLNA, FLNB, FLYWCH1, FNIP1, FNTB, FOSL2, FRA10AC1, GAA, GATAD2A, GFRA1, GNG7, GNL2, GPC5, GPLD1, GPR108, GPR27, GPR4, GRIPAP1, GXYLT1, HACL2, HBP1, HCFC1, HEPH, HERC3, HEXIM2, HMGB3, HNRNPC, HSPA1B, HYAL2, IFT88, IGFBP2, INAFM1, INO80E, JPH4, KBTBD2, KCNG1, KCNH2, KCNJ14, KHDRBS2, KIF16B, KIF1C, KLF5, KLHL22, KLHL4, KPNA2, KPNA6, L3MBTL2, LAMP5, LATS2, LMNB2, LRRC28, LRRC42, LRRC8D, LRWD1, MAFG, MAN1A1, MAN1C1, MAP2, MAP3K3, MAP3K4, MAPK8, MARCHF2, MBD6, MCRIP1, MED12, MED16, MEF2D, MGAT1, MINK1, MKNK2, MLST8, MOV10, MPP2, MPPED1, MSH3, MTMR7, MXRA8, MYH14, NAA35, NAGA, NAGLU, NCOR1, NDST4, NEUROD6, NLGN2, NOLC1, NPC1, NPY1R, NRBP2, NXPH4, OCLN, OLFM2, OLFML2A, ORC2, ORMDL2, OSBPL9, OXSR1, PAK5, PAXIP1, PCDH17, PCDH7, PCDHGA1, PCDHGB7, PDAP1, PGAM5, PHF20, PHKB, PIGM, PLCXD2, PLEKHA5, PPAT, PPME1, PPP1R16B, PPRC1, PRKACB, PRMT5, PRPF3, PRRT1, PSEN1, PSIP1, PTGDS, PTPN5, RABGAP1, RAD54L2, RCAN1, REXO1, REXO4, RGL2, RIBIN, RIPK1, RNPC3, ROCK1, RPAP3, RPL36, RPL37, RPRD1B, RPS11, RPS6KA2, RPS6KA5, SATB2, SCAP, SCN1A, SEMA3C, SERPINB9, SERTM1, SF3A2, SGMS1, SHMT2, SKIC8, SLA, SLBP, SLC10A3, SLC12A2, SLC13A4, SLC22A8, SLC24A5, SLC35A3, SLC39A10, SLC6A20, SMAP2, SMIM13, SNX13, SORCS2, SOS2, SPAG9, SPAST, SPATS2L, SPP1, SRCIN1, SRGAP3, SRRM1, SRRM3, STAR, STARD8, STEAP2, STK38, STX1B, STX7, SWSAP1, SYNDIG1L, SZRD1, TARS1, TBL1X, TCP11L2, TFDP1, THNSL2, THOC5, THRA, TLE1, TLK2, TLN1, TMEM106C, TMEM132A, TMEM68, TNPO1, TOB1, TOR1AIP2, TRABD, TRAF2, TRIM36, TRRAP, TSHZ3, TTC17, TTI1, TXLNA, UGCG, UGP2, USP10, USP16, USP21, USP25, USP9X, UTP20, VASP, VCAM1, WSB1, YEATS2, ZBTB14, ZBTB5, ZBTB9, ZFAND2A, ZFHX2, ZFYVE27, ZKSCAN8, ZMYM6, ZNF219, ZNF580, ZNF638
Column: 12864_2019_5649_MOESM2_ESM.xlsx-ACB_R5_treated-SYMBOL

Genes (187): ABCC8, ACE, ACER2, ACSL3, ADARB1, ADCYAP1R1, ADD2, AHCYL1, ALDH3B1, ANKS1B, ANP32A, AP3D1, AQP1, ASB8, ATG4B, ATP2B3, ATP2B4, BCOR, BCORL1, BRD1, BRD4, BRINP3, BTAF1, CABIN1, CACNB3, CANT1, CBX6, CCDC28A, CCDC82, CDH11, CHST8, CLIC6, COBL, COL4A1, CROCC, CTNNBIP1, CXXC5, DAG1, DBN1, DCHS1, DCN, DDAH2, DDX20, DDX42, DDX51, DIP2C, EEF1B2, ENPP2, EPB41L3, ESF1, F5, FAM20B, FAM53A, FCGRT, FGFRL1, FIS1, FLNA, FLYWCH1, FRA10AC1, FSTL5, GASK1B, GLS2, GPRC5B, GTPBP6, HIVEP2, HNRNPA3, HYOU1, IGSF1, IL6ST, INAFM1, ITGA6, ITPR1, JADE2, JAKMIP3, KBTBD11, KCNE2, KEAP1, KL, KLF3, KLHL22, LEMD2, LENG8, LIMA1, LMO7, LPL, LRRC8D, LTBP4, LYRM7, LZTS2, MACF1, MAP1A, MCAM, MFRP, MPHOSPH8, MYH14, NCAPD3, NDUFAF3, NEFH, NEXMIF, NOL4, NOLC1, NPY1R, NR3C1, NRG1, OPRL1, PABPC4, PACSIN3, PAK5, PAX6, PDCD6IP, PEX5, PIK3CA, PLS3, PLXNA3, PLXNB3, PODXL, POLDIP3, PPP1R12C, PRLR, PRMT5, PROM1, PRXL2A, QRICH1, RAB1B, RASGRP3, REEP1, RFX1, RIPK1, RNF112, RPAP3, RPGRIP1L, RPS28, SBF1, SCN1A, SEC24A, SHANK1, SLC35G2, SLC4A2, SLC4A5, SLC7A10, SLMAP, SMAP2, SMC2, SMIM13, SMPD4, SORCS1, SOSTDC1, SPOCK2, SREK1, SRRM3, TARS2, TCF20, TGFBR1, TJP1, TLK2, TMCC3, TMEM72, TNRC6B, TOB1, TOP3B, TPPP3, TRAPPC8, TRHDE, TRIM54, TSC22D2, TTC19, TTI1, TTR, TUBGCP3, TUBGCP6, TUT4, UBN1, UGCG, ULK2, USP21, USP54, UTP20, VOPP1, WDR35, WDR48, XPO6, ZBTB5, ZDHHC16, ZIC2, ZNF45, ZNF532, ZNF692
Column: 12864_2019_5649_MOESM2_ESM.xlsx-BLA_Ketamine_treated-SYMBOL

Genes (269): ABCB1, ABCE1, ABCF2, ACE, ACSL3, ACVRL1, ADAMTS1, ADCYAP1R1, ADORA2A, AGTPBP1, ALDH3B1, AMMECR1L, ANXA1, APOLD1, AQP1, ASAH2, ASB8, ATF3, ATP2B3, ATP2B4, ATP6V0E2, BAIAP3, BCL9L, BCOR, BICRA, BRD1, BTG2, CACNB2, CACNG7, CALB2, CAMKK1, CAPN7, CCN1, CCN2, CD99L2, CDC42EP1, CDH11, CHAMP1, CHKA, CLCC1, CLIC6, CNOT7, CPEB1, CPSF4, CREBZF, CSMD1, CSTF1, CTC1, CTNNBIP1, CXXC4, CXXC5, CYRIB, DAG1, DBN1, DCAF5, DDIT4, DDX51, DIO3, DIP2C, DIRAS2, DIS3L, DKC1, DLK1, DNAI4, DOCK9, DUSP1, EDRF1, EEF1B2, EGLN2, ELAVL2, ENPP2, EPB41L3, EPHA7, ESF1, EVI5, F5, FAM163A, FAM181B, FAM20B, FAM53A, FAM53B, FAM89A, FBXO6, FGFRL1, FIZ1, FMNL1, FMOD, FOXJ2, FOXP1, FXYD7, FZD8, GAA, GALNT16, GATA2, GINS2, GLI1, GLS2, GOLM2, GPR155, GTF2H4, GTF2I, HIVEP2, HNRNPC, HS3ST2, HS6ST2, HSD11B1, HSD17B11, HSPA1B, HYOU1, IFIT3, IGFBP2, IGSF1, IGSF3, IL11RA, IL6R, IL6ST, ITIH3, ITPR1, JUP, KCNE2, KCNJ13, KCNJ14, KCNQ5, KCNT2, KDM4A, KDM5A, KL, LDAH, LEMD2, LIMA1, LIMCH1, LRRC8D, LRRN1, LYRM7, LZTS2, MAML1, MAN1C1, MARK1, MAT2B, MBOAT7, MED14, MEF2D, MFRP, MGLL, MICU3, MPPED2, MRGBP, MTMR10, NAGA, NCAPD3, NEUROD6, NEXMIF, NFKB1, NLGN3, NNAT, NR3C1, NRBP2, NUDT4, NUMA1, NUP98, PATL1, PBXIP1, PCDHGA3, PDS5B, PEX5, PINK1, PITPNM2, PODXL, POLDIP3, POLRMT, PPP1R13B, PPP1R18, PPT2, PRKAA1, PRKACB, PRKD3, PRPF40B, PRSS12, PTPN4, PTPRO, PXK, RAP1GAP, RAPH1, RASL11B, RASSF5, RBAK, RBM6, REEP1, RELN, RET, REV1, REXO2, RHOG, RNF112, RNF115, RPAP3, RPS10, SATB2, SAYSD1, SCAP, SCN1A, SCN4B, SEC24A, SEMA4A, SEMA5B, SERP2, SHANK1, SHOC2, SLC24A2, SLC25A44, SLC25A52, SLC29A1, SLC39A10, SLC39A12, SLC4A5, SLC7A10, SLC7A4, SLMAP, SMARCAD1, SORCS2, SOSTDC1, SPAG6, SPAG9, SPARC, SPAST, SPEG, SPOCK2, SPPL2B, SRC, SRCAP, SRGAP3, SSTR1, ST7, STAMBPL1, STX1B, SYTL4, TBKBP1, TEX10, THRB, TJP1, TLE3, TLN1, TMEM144, TMEM255A, TMEM72, TOB1, TPM1, TPPP3, TRAPPC13, TSPAN9, TSR3, TTBK1, TTPAL, TTR, TUBB2A, TUT4, UGCG, UNC13C, USP54, VGLL4, WDR24, WFS1, ZBED4, ZDHHC17, ZFAND2A, ZFYVE27, ZMYM1, ZNF423, ZNF532
Column: 12864_2019_5649_MOESM2_ESM.xlsx-BLA_R1_treated-SYMBOL

Paper: PMC6458767 (part 2 of 3)
